Gene lists read by software from the paper's tables and supplementary files (Rummagene). Names were converted to human gene symbols, whatever the organism studied; row order is not kept.

Genes (5): CALR, CD38, CSF3R, HSPB1, IGFBP2
Column: 41467_2026_77538_MOESM3_ESM.xlsx-Supplementary_data_3-Supplementary_Data_3_Detailed_information_of_the_genes

Genes (100): ACTG1, AEBP1, ANK2, ANXA2, AP1S2, APOBEC3G, ARHGDIB, ARMH1, AUTS2, BLK, BTG2, CCN2, CD24, CD38, CD52, CD79A, CD79B, CELF2, CMC1, CORO1A, CXCR4, CYTH4, DENND2D, DNTT, DUSP6, EPSTI1, EVL, FABP5, FCMR, FOS, FTL, GLCCI1, GMFG, GPR18, HBA1, HBA2, HBB, HBG2, HLA-A, HLA-B, HLA-C, HLA-DMB, HLA-DQB2, HLA-DRA, HSP90AA1, ICAM2, IER2, ISG20, JUN, KLF2, LILRA4, LIMD2, LST1, LTB, MARCKSL1, MCTP1, MEF2C, MFGE8, MME, MT-ATP6, MT-CO2, MT-CYB, MT-ND1, MT-ND2, MT-ND4, MT-ND4L, NCF1, NCKAP1L, NEU4, NFKB1, NFKBIA, NIBAN3, NREP, NRXN3, P2RY8, PIK3R1, PIM1, PIM2, PTCH2, PTPRC, PXDN, RAC2, RASD1, RPL10A, RPL13A, RPL7, RPS5, SAMD3, SELENBP1, SELL, SMAP2, SOCS2, STAG3, STAP1, TMSB4X, TSPAN13, TUBA1A, TXNIP, VPREB3, ZFP36
Column: 41467_2026_77538_MOESM6_ESM.xlsx-Figure_4f-Gene

Genes (212): ACTG1, AEBP1, AKAP12, ALOX5, ANK2, ANXA1, ANXA2, AP1S2, APOBEC3G, ARHGDIB, ARMH1, ARPP21, AUTS2, BANK1, BCL11A, BIN2, BIRC7, BLK, BTG2, C1orf162, CA1, CARD16, CCN2, CD19, CD200, CD22, CD24, CD37, CD38, CD3D, CD3E, CD3G, CD44, CD48, CD52, CD7, CD79A, CD79B, CD9, CELF2, CFD, CMC1, CORO1A, COTL1, CRMP1, CSRP2, CST3, CSTA, CTSC, CTSS, CXCR4, CYGB, CYTH4, CYTIP, DENND2D, DNTT, DPEP1, DUSP6, EBF1, ECM1, EGFL7, EMP3, ENG, EPSTI1, ERG, EVI2B, EVL, FABP5, FCER1G, FCMR, FCN1, FGL2, FHIT, FHL1, FOS, FTL, GLCCI1, GMFG, GNG11, GNG7, GPR18, GSN, HBA1, HBA2, HBB, HBG2, HERPUD1, HLA-A, HLA-B, HLA-C, HLA-DMA, HLA-DMB, HLA-DQA1, HLA-DQB2, HLA-DRA, HSP90AA1, HSPB1, ICAM2, ID3, IER2, IL32, INSR, IRF7, ISG15, ISG20, ITGB2, JUN, KLF2, LAIR1, LAT, LAT2, LEF1, LGALS1, LGALS3, LGALS3BP, LILRA4, LIMD2, LSP1, LST1, LTB, LYST, LYZ, MARCKSL1, MCTP1, MDK, MEF2C, MFGE8, MLLT11, MME, MNDA, MS4A6A, MT-ATP6, MT-CO2, MT-CYB, MT-ND1, MT-ND2, MT-ND4, MT-ND4L, MX1, MYO1F, NAMPT, NCF1, NCKAP1L, NEGR1, NEU4, NFKB1, NFKBIA, NIBAN3, NPY, NREP, NRN1, NRXN3, P2RY8, PAG1, PCDH9, PCLAF, PCLO, PIK3R1, PIM1, PIM2, POU2AF1, POU2F2, PTCH2, PTP4A3, PTPRC, PXDN, RAC2, RASD1, RCSD1, RGS2, RPL10A, RPL13A, RPL7, RPS5, RUBCNL, S100A10, S100A11, S100A4, S100A6, S100A8, S100A9, SAMD3, SAMHD1, SAT1, SDC2, SELENBP1, SELL, SERPINA1, SLC35E3, SMAP2, SOCS2, SOX11, SOX4, SPINT2, SRGN, STAG3, STAP1, STK17B, TCF4, TCL1A, TIMP1, TMSB4X, TRAF3IP3, TSPAN13, TSPAN7, TUBA1A, TXNIP, TYMP, TYROBP, VPREB3, XBP1, ZFP36
Column: 41467_2026_77538_MOESM6_ESM.xlsx-Figure_4g_gene_membership-Gene

Genes (528): ABCA5, ABCB1, ABRA, ACSBG2, ACVR1, ADAM19, ADAMTS10, ADARB2, ADCY4, ADH4, ADM, AGAP1, AGER, AGMAT, AHRR, AIM2, AK5, AKAP5, AKT3, ALAS2, ALOX5, AMIGO1, ANKH, ANKRD1, ANO9, ANXA2R, AP3M2, APOBEC3A, AQP3, AQP9, ARID5A, ASB18, ASB7, ATG16L1, ATG2A, ATG9B, AZIN2, BANK1, BCAS4, BCL2A1, BCL6, BCLAF3, BEX2, BHLHE41, BLOC1S3, BNC2, BOLL, C12orf42, C1QA, C1QTNF9, C1orf210, C1orf56, C20orf204, C5AR1, C7, CA1, CA11, CACNB4, CADM1, CADM2, CAMK2B, CAMK4, CAPN3, CAPS, CARD11, CASZ1, CBLB, CBR3, CCBE1, CCDC141, CCDC157, CCDC183, CCDC191, CCDC66, CCDC7, CCDC88B, CCDC92, CCND1, CCR4, CD14, CD163, CD200R1, CD22, CD24, CD300E, CD3E, CD80, CDHR3, CDR2, CEP126, CEP85L, CFAP44, CH25H, CHD7, CHI3L2, CHIC1, CLEC10A, CLEC4E, CLEC7A, CLIC5, CLIP3, CLNK, CMYA5, CNKSR1, CNTNAP2, COL1A1, COL6A2, CP, CPA3, CPEB4, CR1, CRABP2, CRB3, CREBL2, CREBRF, CRHBP, CRIM1, CRISPLD2, CROT, CRTC3, CSAD, CST7, CTSG, CX3CR1, CXCL2, CXCL8, CYB561D1, CYB5D2, CYBB, CYLD, CYP1B1, CYP27C1, CYP2F1, DDX60, DEFA4, DEFB1, DENND1C, DERL3, DGKA, DIP2A, DMWD, DNAH7, DNAH8, DOCK9, DRAXIN, DRC7, DSC1, DSEL, DYNC2H1, EBF1, ECHDC2, ECT2L, EFEMP2, EGR1, ELANE, ELMOD1, EML4, EML5, ENC1, ENO2, ENTPD4, EPPK1, ERCC6, ERMN, ERRFI1, ERVFRD-1, EVC2, EZH1, F2RL2, FAAH2, FAM133A, FAM184A, FAM24B, FBXL22, FBXO21, FBXO32, FCER1A, FCN1, FEZ1, FGL2, FILIP1L, FMNL3, FOXO1, FOXP3, FPR1, FYCO1, GABARAPL1, GABPB2, GABRA4, GBP5, GCNA, GCNT4, GDF15, GGT7, GIMAP1, GIMAP4, GIMAP5, GLCCI1, GLI1, GNG2, GOLGA6L6, GPR183, GPR65, GPR78, GRPEL2, GZMA, GZMK, HBD, HBM, HLA-DQB1, HOPX, HRAS, HSPA1L, IER3, IFI27, IFI30, IGFBP4, IGIP, IL18R1, IL23R, INPP5K, ITGA1, ITGAL, ITGB7, ITIH4, JAKMIP2, JAML, JMY, JUN, KALRN, KCNA3, KCNJ1, KDM5D, KIF21A, KIF3B, KLHDC1, KLHL29, KLHL3, KPNA5, LAMA2, LBX2, LCN10, LEPROTL1, LFNG, LGALS2, LGALS4, LGR6, LILRA4, LIME1, LIX1, LLGL2, LMOD2, LRIG1, LRRC7, LRRK2, LRRN3, LTB, LYPD6B, MAD1L1, MAFB, MALT1, MAP2K6, MAP9, MARCKS, MCOLN2, MEI1, MEOX1, MIB2, MMAA, MMP21, MMP25, MMP7, MOAP1, MORC4, MPO, MRC1, MSX2, MTERF4, MUC21, MUC6, MXRA8, MYBL1, MYO6, N4BP1, NAA16, NAMPT, NBPF19, NCK2, NDST2, NEB, NEBL, NECTIN3, NEIL1, NELL2, NEXMIF, NFATC1, NINL, NKX3-1, NLRP1, NNMT, NOL4L, NOVA1, NOXA1, NOXRED1, NPTX2, NRN1L, NRSN1, NT5E, NTRK2, NXNL2, OAS2, OBSCN, OLFM2, OLR1, ORM2, OTUD1, P2RY10, PACSIN1, PALLD, PAPPA, PARM1, PBX4, PCNX2, PCSK5, PCSK7, PDE4A, PDK1, PDP1, PDZRN4, PECR, PERP, PF4, PFN2, PGGHG, PHF1, PHLDA1, PHLPP2, PIK3R3, PIM2, PITPNM1, PITPNM3, PKIA, PKIB, PLBD1, PLCL1, PLG, PLK3, PLN, PLXNA1, PMAIP1, PNMA2, PNOC, PNPLA5, POU2AF1, POU4F1, PPL, PPP1R13B, PPP1R17, PPP2R2B, PRKAB2, PRKCQ, PRPH2, PRR5L, PRSS2, PRTN3, PTGFR, PTPN13, PTX3, PVRIG, RAB29, RAPGEF1, RASGRF2, RASSF6, RAX2, RBAK, RBP7, RELL2, RETREG1, RGL1, RGS2, RLN3, RNASE2, RNF125, RNF212B, RNFT2, RORA, RPA4, RUNX1T1, S100A12, S100A8, S100A9, S100B, S1PR5, SCML4, SEC11C, SEMA3A, SERINC5, SERPINA1, SERPINB2, SESN3, SEZ6, SFRP5, SGPP1, SGSH, SH3D19, SIGLEC1, SIM2, SLA2, SLAMF1, SLC10A1, SLC10A2, SLC11A1, SLC22A17, SLC25A23, SLC26A4, SLC30A4, SLC37A3, SLC3A1, SLC4A1, SLC52A1, SLC5A5, SLC6A16, SLC6A4, SLC7A8, SLFN14, SMARCD3, SNRK, SNX9, SP140, SPDYE1, SPINK2, SPOCK2, SPON1, SPTA1, SPTAN1, ST18, ST3GAL1, ST6GAL1, STARD9, STX2, SUGCT, SULT1B1, SYNE1, SYNRG, SYTL3, TAGAP, TCEANC, TCF7, TCL1A, TEF, TEX12, TGM1, THBS1, THRSP, THSD7A, TIGD4, TMEM117, TMEM119, TMEM25, TNFRSF10A, TNFRSF10D, TNFRSF25, TNIP3, TOGARAM2, TP53INP2, TPD52, TPSAB1, TPSB2, TPSD1, TRAF1, TRANK1, TRAT1, TRIM52, TRPC1, TSEN54, TSHZ1, TSPAN14, TTC16, TULP2, TWIST1, TXK, TXNDC5, UBE2H, UGCG, UPP1, USH2A, USP18, USP28, USP44, USP9Y, VCAN, VMAC, VMO1, VNN2, VPS13D, VRTN, WNT10B, WNT16, XIRP2, XKR6, YPEL3, ZBTB20, ZBTB21, ZBTB25, ZBTB41, ZC3H6, ZCWPW2, ZEB1, ZFP28, ZFYVE28, ZNF12, ZNF208, ZNF266, ZNF287, ZNF30, ZNF337, ZNF350, ZNF407, ZNF518B, ZNF546, ZNF564, ZNF624, ZNF641, ZNF683, ZNF75D, ZNF805, ZSCAN16, ZSWIM3
Column: 41467_2026_77538_MOESM6_ESM.xlsx-Supplementary_Figure_9-Unnamed_1

Paper: PMC13669317
